Source: Rummagene, which extracts columns of genes from supplementary tables. Genes are given as human symbols even where the study used another organism, and not in the table's order.

Genes (33): AP1B1, AP1G1, AP1G2, AP1M1, AP1M2, AP1S1, AP1S2, AP1S3, AP2A1, AP2A2, AP2B1, AP2M1, AP2S1, AP3B1, AP3B2, AP3D1, AP3M1, AP3M2, AP3S1, AP3S2, AP4B1, AP4E1, AP4M1, AP4S1, AP5B1, AP5M1, AP5S1, AP5Z1, GGA1, GGA2, GGA3, TAP1, TAPBP
Column: Table4.XLSX-ID-Gene_symbol
Caption: Click here for additional data file

Paper: PMC9905690
